Paper: PMC7331195
Gene lists read by software from the paper's tables and supplementary files (Rummagene). Names were converted to human gene symbols, whatever the organism studied; row order is not kept.

Column: 40478_2020_961_MOESM2_ESM.xlsx-Sheet1-Gene
Caption: pathotype. Demographic and clinical details (where available) of all cases are included in the **supplementary material**  Additional file 2
Genes (6): FUS, HNRNPA1, TARDBP, CHMP2B, OPTN, SOD1
